Paper: PMC5597200
Source: Rummagene, which extracts columns of genes from supplementary tables. Genes are given as human symbols even where the study used another organism, and not in the table's order.

Column: pone.0184141.s007.docx-0-Gene
Caption: The specific primers used for the gene promoters are described in **S2 Table**  Primer sequences (5’-3’) for methylation analysis.(DOCX)  Click here for additional data file
Genes (5): TIMP2, TIMP3, MMP9, MMP1, MMP13
